Paper: PMC8976750
Gene lists read by software from the paper's tables and supplementary files (Rummagene). Names were converted to human gene symbols, whatever the organism studied; row order is not kept.

Column: v1.xml-Table_2-Antigen_Target
Genes (22): CD38, SELL, TIGIT, CXCR4, CD69, ITGAE, TNFRSF4, CCR6, TNFRSF8, ICOS, CD19, CD28, PTGDR2, IL7R, CD27, CD7, CCR5, CCR7, CD8A, B3GAT1, CXCR5, CD4
